Gene lists read by software from the paper's tables and supplementary files (Rummagene). Names were converted to human gene symbols, whatever the organism studied; row order is not kept.

Genes (6): EOMES HOXA9 VIM TWIST1 ZNF154 POU4F2
Column: pone.0046297.s005.docx-0-Gene; pone.0046297.s006.doc-0-Gene
Caption: the six genes of interest were designed to include eight to ten CpG dinucleotides (**Suppl. Table 2**)  Primer and probe sequences for real-time PCR. (DOCX)  Click here for additional data file

Paper: PMC3463582
